Source: Rummagene, which extracts columns of genes from supplementary tables. Genes are given as human symbols even where the study used another organism, and not in the table's order.

Genes (7): CLDN1 SORBS2 PDCD4 RBM38 IGF2BP1 BARD1 FUS
Column: 13046_2025_Article_3395.nxml-Table_1-RBPs

Paper: PMC12020288
